Gene lists read by software from the paper's tables and supplementary files (Rummagene). Names were converted to human gene symbols, whatever the organism studied; row order is not kept.

Genes (35): GAPDH, MMP9, RUNX2, EGR1, NANOG, SOX2, RUNX3, SOD2, BAX, LDHA, NEURL1, ENO2, CHEK1, CCND1, HSP90B1, CD44, PTH1R, FADD, KLF4, EIF3F, ANXA7, TSC22D1, VEGFA, TNFAIP3, IL11, SIAH2, CDK1, CDC23, RUNX1, EI24, MMP3, IL6, FBXW7, POU5F1, STMN1
Column: 41418_2022_1010_MOESM2_ESM.docx-2-The_Primers_used_in_quantitative_real-time_PCR_qPCR
Caption: Type Culture Collection, tested and authenticated by STR profiling. Human triple negative breast cancer MDA-MB-23**1**  Supplementary material file Tables

Genes (11): BAX, TSC22D1, SIAH2, NEURL1, ANXA7, EI24, FBXW7, PPARA, SOD2, EGR1, EIF3F
Column: 41418_2022_1010_MOESM2_ESM.docx-3-The_Primers_used_in_ChIP_Assays
Caption: Type Culture Collection, tested and authenticated by STR profiling. Human triple negative breast cancer MDA-MB-23**1**  Supplementary material file Tables

Genes (23): RBM10, EIF4B, PARP1, BAG3, MTHFD1, CBFB, MCM3, PPM1B, EFTUD2, RBBP7, CCT3, USP7, MTA1, H3-3B, CSDE1, HDAC2, EEF2, HSPA9, STUB1, PRMT5, DDB1, RUNX2, PRDX1
Column: 41418_2022_1010_MOESM2_ESM.docx-5-Gene_Symbol
Caption: Type Culture Collection, tested and authenticated by STR profiling. Human triple negative breast cancer MDA-MB-23**1**  Supplementary material file Tables

Paper: PMC9613664
